Paper: PMC9728885
Gene lists read by software from the paper's tables and supplementary files (Rummagene). Names were converted to human gene symbols, whatever the organism studied; row order is not kept.

Column: pone.0277378.s004.docx-1-Nearest_gene; pone.0277378.s004.docx-2-Unnamed_1
Caption: these two SNPs to determine APOE alleles [29] as described in S1 Table in **S1 File**  (DOCX)  Click here for additional data file
Genes (19): HLA-DRB1 PTK2B PICALM MS4A6A BIN1 INPP5D CASS4 CD2AP CELF1 FERMT2 APOE CLU CR1 SORL1 ABCA7 NME8 EPHA1 ZCWPW1 MEF2C
